Gene lists read by software from the paper's tables and supplementary files (Rummagene). Names were converted to human gene symbols, whatever the organism studied; row order is not kept.

Genes (108): ABCA1, ARF4, ATP4A, BRI3BP, CALML5, CANX, CAV1, CBY3, CCN1, CFAP221, CFL1, CMBL, COL1A1, COL1A2, CST1, CST4, DCD, DDX10, DSC1, DSG1, DSP, EBP, EEF1E1, EIF4B, FABP5, GANAB, GAPDH, GHITM, GIGYF2, GOLGA3, H4C1, HNRNPA2B1, HNRNPH3, HSPA5, HSPA9, HSPD1, HSPE1, HUWE1, KCTD5, KPRP, KRT1, KRT18, KRT9, LMNA, MAGT1, MOB2, MSH5, NDP, NHS, PRDX1, PRMT5, PRSS3, PSMA3, PSMA5, PSMA6, PSMB5, PSMB6, PSMB8, PSMB9, PSMD2, RAI14, RAN, RB1CC1, RPL11, RPL12, RPL13, RPL14, RPL15, RPL18, RPL18A, RPL21, RPL23A, RPL24, RPL27, RPL27A, RPL28, RPL32, RPS11, RPS13, RPS17, RPS18, RPS23, RPS24, RPS25, RPS3, RPS5, RPS7, S100A8, S100A9, SF3B4, SHROOM3, SPATA7, SPIN1, SPTBN1, SRP14, SRSF3, SSR3, SSR4, ST18, TADA2B, TMED2, TMED9, TMEM109, TRRAP, TXNDC12, UHMK1, VCP, ZC3H18
Column: ijbsv22p8230s2.xlsx-proteinGroups-Gene_names

Paper: PMC13685611
